Gene lists read by software from the paper's tables and supplementary files (Rummagene). Names were converted to human gene symbols, whatever the organism studied; row order is not kept.

Genes (83): KMT5A, DGKA, MCEE, SEC23A, ACSS3, DPEP1, NPAS2, ACAT1, CH25H, HADH, SEC24C, FADS1, ECI1, ABCC1, CA4, ALDH3A2, CGA, VAC14, PIP5K1B, PTGDS, MVD, CSNK2B, PIP4K2C, PIKFYVE, ABHD4, CSNK2A2, ALDOA, NCOA3, MORC2, SCP2, SMPD4, PCYT1A, ENO2, ACADSB, BMAL1, CPOX, PRDX6, PLIN3, KDSR, LYPLA2, SP1, MTMR4, MDH2, MED10, PITPNM2, MED1, ADH1C, ADH6, SQLE, MBOAT2, ELOVL1, LPCAT1, HSDL2, PPP1CA, EPHX1, OSBPL3, MECR, ALDH9A1, TNFRSF21, MED15, MTMR2, ACAA2, INPPL1, MED14, HMGCLL1, TP53INP2, KPNB1, MBOAT7, MED23, CTSA, MED11, ACACA, SMPD3, ALDH1A1, MED24, PRKAB2, PON2, ARF3, ACOX2, ADH1B, RAN, ADH1A, DECR1
Column: 10528_2023_10457_MOESM1_ESM.pdf-0-Characteristics

Genes (892): PTDSS2, PLPP2, ACSBG2, ARSD, CYP11B2, ALDH2, GK3, INPP5D, S100A10, MTMR9, CDK19, HSD3B1, PLAAT4, CREBBP, PLEKHA3, CBR4, PRKACB, MBOAT1, PLA2G3, HSD17B1, ACAT2, MED16, GRHL1, SMS, NCOR1, PITPNM3, H2AZ1, PNPLA7, AKR1D1, GK, SLC51B, LIPH, TMEM86B, ARSL, TSPOAP1, NCOA2, SMPD1, PCYT1A, CYP2U1, ACSF2, CLOCK, MIGA1, GSTM4, FABP2, CTSA, ACSL4, ADH1B, SDHA, ORMDL1, PRKAR1B, SC5D, RAP1GDS1, PI4K2B, CPT1A, SUMO2, CARM1, TIAM2, LPCAT1, MOGAT3, CYP27B1, ACO2, DGKH, FAR1, OCRL, PLPP3, SGMS1, PRKAR1A, GPX2, HMGCS1, HSD11B1, HADH, IDH1, CERS1, CPOX, ADH1C, ARSJ, GM2A, AUH, DGKE, TRIB3, MED4, BCKDHB, HDAC3, AGPAT3, PEX11A, STARD10, ACADL, CYP2E1, PTDSS1, ACOT2, LPCAT2, GABARAPL1, FABP1, CPNE6, DHCR24, NFYB, NUDT7, REEP6, GPAT2, AKT2, SAMD8, TBL1X, ECH1, CHKB, MTMR2, TBL1XR1, PPARD, PIK3C3, RXRB, PEMT, SUCLA2, ACACB, DGKZ, CYP4F22, AGPAT2, MCAT, EPHX1, PTPMT1, ARSH, GAPDHS, SQLE, ADPRM, IDH3B, STARD5, FADS1, SUCLG2, PITPNM2, HILPDA, GPD1L, CA6, CA2, CYP4B1, CERK, MLYCD, AKT1, FASN, MED22, CDS2, SLC27A1, SPHK2, STARD7, INMT, TECR, STARD3, FITM2, CUBN, ACBD5, MED9, INPP5E, MTMR10, HEXB, PTGES2, CYP4A11, SGPL1, CYP11B1, ADSL, SBF1, CHD9, APOA2, ELOVL1, PPP1CC, HSP90AA1, CYP4F11, AGT, DGKG, MOGAT2, MTMR1, PLA2G2C, PPM1L, PITPNB, ACSL3, ACER2, PMVK, TNFRSF21, CA4, PTGES, ENO3, OXCT1, SGPP2, ARNT2, SPTLC1, TIPE3, ACER3, ODC1, MED17, TP53INP2, HSD17B10, AKR1C3, CPNE1, METAP1, ALDH3A2, PLBD1, FIG4, CYP17A1, PIP4K2B, DPEP1, GCDH, PIK3R6, ADH6, AMACR, PIP5K1B, AKR1A1, BMPR1B, ESYT2, SYNJ1, THRAP3, SREBF1, ACOT12, SCD5, ABCB11, PRKD2, PRKD3, ACOX3, SLC51A, ALB, DGKD, ECI2, CYP1A2, PON1, TNFAIP8, INPP5J, UROS, RAN, ERP29, CERS6, INPP4B, ELOVL7, CPT2, AWAT1, PLA1A, HSDL2, RXRA, HSD17B11, PNLIPRP2, MVK, FABP6, MID1IP1, PLA2G2F, CHKA, SCD, TPTE, ACADSB, ESYT3, NBN, GLYCTK, INPPL1, PPP1CA, PI4KB, AHR, ACOT6, PLA2G15, SGPP1, ACSBG1, ABHD3, LPIN3, CYP24A1, CDS1, ARV1, ELOVL5, MTMR12, AGK, THRSP, ACOT13, PDHB, DHCR7, MED29, PECR, SERPINA6, TDO2, HACD2, CGA, GLA, ARSB, AKR1B1, OSBPL9, GPS2, OSBPL5, CYP21A2, PLA2G4F, LYPLA1, BLVRA, SLC44A1, PIP5K1A, PTGDS, GNPAT, APEX1, FA2H, LCLAT1, ACAA1, ACOT9, GGT5, LPGAT1, SIN3A, CYP51A1, PLD2, PNPLA4, TIPE1, MBOAT2, MBTPS2, PPP1CB, INPP4A, DECR1, SLCO1B3, MBOAT7, MED30, NR1H3, HSD17B8, HEXA, INSIG2, SELENOI, ADH4, BDH2, ALOX5, PCYT1B, PLA2G2A, PON2, PTEN, SRD5A3, SLC44A3, DGKA, TIPE2, PIK3CG, GPD2, GLIPR1, HSD17B3, MED28, SLC10A2, ACSL5, GDE1, PITPNM1, LDHA, NCOA6, ACAA2, PIK3C2A, NR1H2, NR1D1, LPCAT4, ENPP6, ACSM3, ACADS, NFYC, BDH1, TXNRD1, MED21, CD36, HSD3B2, PLA2G12B, SLC25A20, PNLIP, GBA2, PPARA, LIPC, MED20, HSD17B14, FAAH2, DHRS7B, HMGCS2, PRKAB1, IL4I1, PHYH, STARD6, LCAT, HMGCL, AKT3, PRKAR2B, LBR, RAB5A, IDI2, MTM1, YWHAH, SLC25A17, FDX1, GPAM, VNN1, PLB1, CYP3A4, VDR, FABP3, ACSL6, PRKAG2, LGALS1, HELZ2, FITM1, MBTPS1, NR1H4, PLA2G4B, ACSL1, ELOVL4, BAAT, ALDH1A1, SMPD2, SLC10A1, HACD1, ALDH3B2, PON3, PLEKHA6, SLCO1A2, MED27, CYP2R1, CPNE7, SDHD, SRD5A1, PRKACA, IDH3G, CAV1, GPCPD1, CYP2D6, CYP4F2, PLA2G4A, SLC25A1, MFSD2A, FDXR, LPIN1, DDHD1, LRP2, SMPD3, VAC14, ACSS3, GC, PTGS1, CPT1C, PIP5K1C, SEC23A, LPL, GALC, MTMR6, MTMR8, CEPT1, ACAD10, G0S2, AGPS, KMT5A, SLC44A5, SEC24D, PRKAG1, DGKQ, PIAS4, HSD17B12, HSD17B7, MED26, CHPT1, SPHK1, LPIN2, ALOXE3, CDK8, SUMF1, SULT2A1, PLD4, TKFC, HSD11B2, EHHADH, ALDOA, PNPLA6, TSPO, PRKAA2, ABCA1, CD1D, ETNK1, DEGS2, NCOR2, PTS, OSTC, PRKAA1, DGAT2, RGL1, ALOX5AP, CYP11A1, SDHC, FDX2, MIF, GLUL, CROT, FDPS, GGT1, ADH5, ALDH3B1, PCYT2, LIPG, TPTE2, MED10, ACOT4, MAOA, PLEKHA1, ALDH7A1, ALDH9A1, HIBCH, SREBF2, AKR1C1, CPNE3, LHB, CBR3, MORC2, PIK3R5, MTMR4, ARNT, INPP5F, ALOX15B, KPNB1, MTMR7, CSNK2A1, PLAAT1, SPNS2, ASAH2, LGMN, GAD2, PRKAG3, ACOXL, LIPF, HSD17B2, ALAS1, PSME1, GLB1L, DLD, ACBD6, PCCB, HPGDS, LTA4H, PLA2G4C, ALOX12, D2HGDH, HACD4, GPAT3, CERS3, POMC, MCEE, MTF1, OSBPL7, FABP7, PRDX6, MED25, NFYA, ARF1, SPTLC2, PRXL2B, MAPKAPK2, ADIPOR2, ACSF3, PIKFYVE, ACACA, MED19, PLD3, B4GALT6, MSMO1, CERT1, ACOT1, JMJD7-PLA2G4B, ESRRA, HACL1, GPAT4, PNPLA3, HMGCR, PLD6, BCHE, PNLIPRP1, NCOA1, ACLY, PLEKHA5, PRKD1, MGLL, ORMDL3, UGT1A9, PIK3R4, UROD, THEM5, CBR1, MED11, CPT1B, ABCD1, HACD3, FAM120B, PGS1, SUMF2, MED24, MED31, CYP19A1, CYP39A1, DGKB, MVD, PLA2G2D, PTGR2, MDH2, AGPAT1, AACS, GGPS1, PCTP, PLAAT5, FH, ALOX12B, CYP1B1, SMARCD3, PRKAB2, PIK3CD, PHOSPHO1, ABCC1, SAR1B, AOC3, BCKDHA, DGAT1, SERINC1, NEU1, CEL, PTPN13, TM7SF2, LPCAT3, PIK3CB, ME1, OSBPL3, SPTLC3, SEC24B, SRD5A2, HAO2, MTMR14, ENPP7, NUDT19, PTGS2, DDHD2, B3GALNT1, MED14, SLC44A4, HMGCLL1, FHL2, PTPRG, VAPA, AWAT2, RDH16, CERS5, PI4K2A, ARSG, PIK3C2B, MED8, HSPH1, AGPAT4, ABHD5, HPGD, ACAD11, PIK3R3, SLC27A2, PLA2G4D, ELOVL3, CYP2C19, RETSAT, ACOT11, CDIPT, PPARG, ELOVL2, ADH7, CSNK2A2, PLA2G1B, CYP4A22, APOA1, STARD4, SUCLG1, MED18, PLEKHA2, ACOX2, DECR2, SP1, MMUT, ALAD, FADS2, HSD3B7, PPARGC1B, ORMDL2, PLAAT2, ACAT1, KDSR, PLA2G2E, PLIN1, ARSI, ECHS1, CIDEA, ANGPTL4, MECR, INSIG1, SLC27A5, OXCT2, FDFT1, PRKAR2A, PLIN2, CYP2J2, FABP5, ABHD4, AKR1C2, PPT1, SEC24A, TBXAS1, CRAT, CYP46A1, ALOX15, NCAPH2, ACER1, FABP12, FAR2, PLIN3, EBP, PSAP, OSBP, ADH1A, CYP4F8, MED23, MED13L, ETNK2, PTGR1, PLA2G10, CRYZ, GLTP, ARSK, GDPD3, GLB1, DPEP3, DBI, HCCS, SMPD4, ETNPPL, NCOA3, PIK3CA, SEC24C, PPT2, CIDEC, EPHX2, PLA2G5, PLAAT3, CERS4, OSBPL10, UGDH, PLEKHA8, UGT8, ASAH1, HSD17B13, CYP7A1, GDPD5, MED7, NEU2, ACOT8, CYP1A1, RUFY1, CERS2, MDH1, ALPI, PIK3C2G, ACSS2, ACSM6, ACBD7, GDPD1, STS, SGMS2, SACM1L, ECI1, THEM4, CPTP, LIPE, B4GALNT1, GRHPR, HTD2, PLD1, RDH11, MED15, NTHL1, PTGES3, GBA1, CYP7B1, PNPLA2, NEU4, OSBPL8, SPTSSB, PLA2G12A, STAR, GK2, ACSS1, ABCC3, ARF3, PRKACG, SYNJ2, MMAA, PI4KA, BPHL, SLCO1B1, ACP6, DPEP2, NRF1, PIP4P1, ACOT7, NEU3, AGPAT5, BMAL1, PIP4K2C, RORA, PIK3R1, PIP4K2A, CH25H, LIPI, MTMR3, TGS1, HSD17B4, HADHB, FMO1, EP300, GPX4, NPAS2, BMX, SCAP, GSTZ1, GPD1, SBF2, DGKI, AKR1C4, CCNC, SPTSSA, ARSF, ETFDH, AADAT, ACADM, FAAH, PLA2R1, ACADVL, AKR1B15, APOA5, MED6, OSBPL1A, UBE2I, SCP2, MOGAT1, ACHE, CYP27A1, PPARGC1A, GAL3ST1, CSNK1G2, PNPLA8, SIN3B, CYP2C8, ABCB4, DGAT2L6, NSDHL, CSNK2B, CRLS1, PDHA1, STARD3NL, LSS, LYPLA2, CYP4F3, INPP5K, OSBPL6, OLAH, VAPB, UBE2L6, HADHA, SLC22A5, PCCA, MED13, ALDH1B1, PLA2G4E, PIK3R2, ANKRD1, IDI1, FABP9, FABP4, PCBD1, PLPP6, DEGS1, PLEKHA4, ENO2, ACBD4, SLC44A2, CYP2C9, PLPP1, NDUFAB1, AQP7, UGCG, OSBPL2, MED1, ARSA, RAB14, PNPLA5, CYP8B1, ACOX1, ELOVL6, TECRL, PLA2G6, ESYT1, ALDH3A1, SLC27A3, GPX1, MED12, LDLRAP1, PTGIS, PISD, CHAT, RAB4A, DLST, LTC4S, AGMO, MIGA2
Column: 10528_2023_10457_MOESM3_ESM.xlsx-The_detailed_lipid_metabolism-r-The_detailed_lipid_metabolism-related_gene_sets_from_the_GSEA_and_KEGG_database

Genes (82): NCOA3, SEC23A, CGA, ACACA, MED15, MTMR4, MED23, ARF3, PCYT1A, ALDH1A1, CA4, ACAT1, MED10, PIP4K2C, KPNB1, ACAA2, SCP2, VAC14, PIP5K1B, CSNK2B, PRDX6, ELOVL1, MORC2, CTSA, MBOAT7, ADH1C, CPOX, MED14, SMPD3, SP1, PTGDS, PON2, SQLE, PLIN3, MBOAT2, DPEP1, MED1, OSBPL3, PITPNM2, KDSR, FADS1, HSDL2, ABCC1, DECR1, LYPLA2, SMPD4, HMGCLL1, TNFRSF21, CSNK2A2, ALDOA, MED24, LPCAT1, ABHD4, PIKFYVE, ACSS3, INPPL1, ADH1B, MDH2, BMAL1, TP53INP2, MTMR2, ADH1A, ACOX2, MCEE, HADH, NPAS2, ACADSB, PRKAB2, MVD, RAN, ALDH3A2, ECI1, CH25H, ALDH9A1, MED11, MECR, ENO2, PPP1CA, DGKA, EPHX1, ADH6, SEC24C
Column: 10528_2023_10457_MOESM3_ESM.xlsx-gene_list_for_Unsupervised_clus-gene

Genes (73): SMPD4, ADH1C, ALDOA, SP1, PIP4K2C, ADH1A, NPAS2, FADS1, SEC23A, HMGCLL1, MECR, PCYT1A, PRDX6, ALDH9A1, DGKA, KDSR, BMAL1, PPP1CA, DECR1, MED10, PLIN3, MVD, HSDL2, ACSS3, MED15, CTSA, TNFRSF21, MBOAT7, ACACA, SMPD3, PITPNM2, CH25H, ALDH3A2, CPOX, MCEE, ACAT1, MTMR4, KPNB1, SCP2, MTMR2, OSBPL3, CSNK2A2, ADH1B, MED11, MED1, CSNK2B, MED24, MED14, ADH6, LPCAT1, HADH, CGA, ACOX2, MDH2, PRKAB2, NCOA3, ACADSB, SEC24C, RAN, PIKFYVE, MED23, PIP5K1B, INPPL1, ALDH1A1, ABCC1, ENO2, SQLE, MBOAT2, ACAA2, VAC14, ELOVL1, ECI1, ARF3
Column: 10528_2023_10457_MOESM3_ESM.xlsx-cytohubba_result-Name

Genes (7): CEACAM5, IGF2BP3, KRT6A, MUCL3, SERPINB3, CYP24A1, SERPINB5
Column: 10528_2023_10457_MOESM3_ESM.xlsx-DEGs_consisting_of_43_down_and-up-regulation

Genes (41): CEL, REG1A, CPA1, ERP27, PPY, PRSS3, SPINK1, CTRL, EGF, RBPJL, CELA3A, PAK3, REG3G, AQP8, ALB, PRSS1, CLPS, CELA2B, GP2, SLC16A12, CTNND2, PNLIPRP1, ELAPOR1, PLA2G1B, PNLIPRP2, CELA3B, TMED6, FGL1, KLK1, CPA2, SYCN, GATM, CELA2A, REG3A, C2CD4B, CTRC, SERPINI2, CPB1, GNMT, PDIA2, DPEP1
Column: 10528_2023_10457_MOESM3_ESM.xlsx-DEGs_consisting_of_43_down_and-down-regulation

Genes (6): PAK3, ELAPOR1, KRT6A, ALB, IGF2BP3, REG3A
Column: 10528_2023_10457_MOESM3_ESM.xlsx-Results_of_differential_express-Gene_symbol

Paper: PMC11031448
